Gene lists read by software from the paper's tables and supplementary files (Rummagene). Names were converted to human gene symbols, whatever the organism studied; row order is not kept.

Genes (98): OASL, TPM4, ATOH7, HMBOX1, POTEG, IFNB1, MDGA1, COL9A1, SPATS1, CYB5R2, HPCAL4, KLHL10, C1QTNF1, RAPH1, C3, CD79B, RSAD2, CD48, COL24A1, MYLK3, SMIM31, MACF1, U2AF1, ANGPTL7, TSHR, NCAM2, CNFN, MUC3A, SCN5A, M1AP, ITGA10, MYRF, IL4R, BCO1, PRG2, TRIM9, CREB3L1, CHN2, TSPAN10, AMY2B, AKR1C1, ZNF564, SYNPO2L, TET1, CXCL11, TTC9B, FLG, SP8, BRD2, SVOP, PSAP, SCRG1, RET, RDH12, PARD6A, IQUB, SCN1A, H2BC17, SLC29A3, VAMP3, NGFR, CAND2, KCNS2, CASP7, LRP2, GGACT, ROBO2, ISG15, NAPRT, KLHL3, TPTE2, VWDE, PLA1A, MEGF11, LEMD1, GCNT2, ABR, SPON2, IGSF9B, SLC12A8, VRTN, TNNC1, SERPINB9, HABP4, RASSF2, ASPA, C11orf16, MYCL, FREM2, CCDC107, NOTCH3, IL10RB, SLC3A1, PRRC2C, ADGRE2, POTEH, NPEPL1, SLC17A4
Column: mmc1.docx-2-Gene_Name
Caption: Multimedia component 1

Paper: PMC9937798
